Paper: PMC13691859
Gene lists read by software from the paper's tables and supplementary files (Rummagene). Names were converted to human gene symbols, whatever the organism studied; row order is not kept.

Column: jitc-14-10-s001.pdf-9-Target
Genes (17): AKT1, CD69, CD72, EGFR, FCGR3B, GAPDH, HAVCR2, KLF4, KLRC1, LAG3, LAMP1, MET, NCAM1, NCR3, NR4A1, PTPRC, TIGIT
